Paper: PMC10768010 (part 1 of 2)
Source: Rummagene, which extracts columns of genes from supplementary tables. Genes are given as human symbols even where the study used another organism, and not in the table's order.

Column: Table_1.xlsx-S2-Gene
Caption: 2256 differentially expressed genes were found in non-ICU and ICU patients, respectively (details in **Supplementary Tables 1–3**)  Click here for additional data file
Genes (2228): A2M AACS AAK1 ABCA7 ABCB6 ABCC1 ABCC5 ABHD12 ABHD14A ABHD14A-ACY1 ABHD14B ABHD3 ABHD4 ABI1 ABRAXAS1 ACAA1 ACACA ACAD11 ACADM ACADS ACADVL ACAT2 ACE ACIN1 ACKR2 ACO1 ACO2 ACOT7 ACOT8 ACP1 ACSL1 ACSL4 ACSL5 ACTB ACTMAP ACTR1A ACTR3C ACVR1 ACVR2A ADAM12 ADAM9 ADAT2 ADCK5 ADGRE1 ADGRG3 ADH6 ADHFE1 ADIPOR2 ADISSP ADORA2A ADRM1 AFAP1 AFAP1L1 AFF2 AFTPH AGAP2 AGBL3 AGER AGK AGO2 AGPAT3 AGRN AHCTF1 AIDA AIP AK3 AKAP19 AKAP8L AKT1 AKT1S1 ALDH16A1 ALDH1A1 ALDH1A2 ALDH9A1 ALDOA ALDOC ALG10 ALG1L2 ALKAL2 ALKBH3 ALKBH7 ALPL ALS2CL AMD1 AMFR AMHR2 AMN AMT AMZ2 ANGPT4 ANKDD1B ANKH ANKRD10 ANKRD28 ANKRD33B ANKRD34A ANKRD45 ANKRD50 ANO10 ANXA3 ANXA5 AP1B1 AP1M1 AP1S2 AP2A1 AP2S1 AP3D1 AP3M1 AP4M1 AP5M1 APCDD1 API5 APLP1 APP APPL1 APRT AQP3 ARAF ARB2A ARF5 ARFGAP2 ARHGAP1 ARHGAP17 ARHGAP21 ARHGAP29 ARHGAP32 ARHGAP5 ARHGDIA ARHGEF12 ARHGEF3 ARHGEF40 ARID2 ARK2N ARL2 ARL3 ARL5A ARL6IP4 ARL6IP5 ARL6IP6 ARLN ARMC12 ARMC3 ARMC6 ARMCX3 ARPC1B ARPC4 ARPC5L ARPP19 ARSA ARSB ASAP2 ASCC2 ASMTL ASXL1 ASXL2 ATE1 ATF6B ATG16L2 ATL1 ATMIN ATOX1 ATP13A4 ATP1A1 ATP2A3 ATP5F1B ATP5F1D ATP5F1E ATP6AP1 ATP6V0A1 ATP6V0C ATP6V0D1 ATP6V1B2 ATP6V1C2 ATP9A ATR ATXN1L ATXN7L3B AUP1 AURKAIP1 AVPR1A AZIN1 B2M B3GAT3 B4GALT2 B4GALT5 B4GALT6 B4GALT7 BABAM2 BACC1 BACH2 BAG6 BANF1 BANK1 BAP1 BCAP31 BCAT1 BCKDK BCL2L2 BCL3 BCL6B BCL7B BCL7C BCOR BDNF BEND2 BET1 BGLAP BHMT2 BICD1 BICD2 BIRC2 BLOC1S1 BLOC1S6 BLTP2 BMI1 BMP1 BMP6 BMP8B BNIP2 BNIPL BOLA1 BORCS6 BRF1 BRICD5 BRWD1 BRWD3 BSG BTBD3 BTBD6 BTBD7 BTD BTLA BTRC BUD23 BZW2 C10orf88 C11orf24 C11orf68 C11orf98 C19orf25 C19orf53 C19orf67 C1D C1QTNF6 C1orf115 C1orf116 C1orf122 C1orf52 C1orf56 C1orf87 C2 C2CD2L C4B C5orf15 C6orf89 C8orf82 CA2 CA5A CAAP1 CABLES1 CABP5 CACFD1 CACTIN CACUL1 CADM2 CALCOCO2 CALR CAMK2A CAMTA1 CAMTA2 CAPN12 CAPNS1 CAPS CAPZA1 CARD10 CARD8 CARM1 CARS2 CASKIN1 CAST CASZ1 CATSPERB CAVIN1 CAVIN2 CAVIN4 CBARP CC2D1A CCAR1 CCDC106 CCDC120 CCDC159 CCDC22 CCDC24 CCDC50 CCDC71L CCDC82 CCDC85B CCDC86 CCDC91 CCDC92 CCER2 CCND1 CCND3 CCS CCSAP CD151 CD22 CD226 CD27 CD274 CD28 CD2AP CD2BP2 CD47 CD84 CD96 CD99L2 CDAN1 CDC14C CDC25B CDC26 CDC34 CDC37 CDC37L1 CDC42SE1 CDC42SE2 CDCA7L CDH20 CDH6 CDHR1 CDK1 CDK10 CDK11A CDK12 CDK14 CDK17 CDK19 CDK2AP2 CDK4 CDK5RAP3 CDKL1 CDKL5 CDKN1C CDKN2AIP CDKN2B CDYL CELF2 CELF3 CEMIP CENPU CENPX CEP128 CEP162 CERCAM CETP CFAP161 CFAP45 CFAP68 CFAP99 CFL1 CGGBP1 CHCHD1 CHD3 CHD9 CHEK2 CHID1 CHMP1B CHMP2A CHMP3 CHMP4A CHP1 CHRNB2 CHRNE CHST12 CHST13 CHSY1 CHURC1-FNTB CIAO2B CIDEB CIMAP1A CIMAP1B CIMIP2A CISD3 CKAP2 CKAP5 CKB CKS1B CLCN7 CLDND2 CLEC11A CLEC3B CLIC4 CLIC5 CLINT1 CLIP1 CLMN CLN6 CLPTM1 CLPTM1L CLTB CLTC CLVS1 CMAS CMIP CMPK2 CMTM3 CMTM5 CMTM7 CNBP CNIH3 CNIH4 CNN2 CNP CNST COA1 COASY COBLL1 COG4 COL18A1 COL23A1 COL24A1 COL25A1 COL4A2 COL6A3 COLGALT1 COMT COPE COPG1 COPS4 COPS5 COPZ2 COQ2 COQ6 COQ8B CORO1B COTL1 COX19 COX20 COX5A COX5B COX7A2 COX7C CPAMD8 CPEB4 CPNE1 CPQ CPXM2 CREB3 CREBZF CRELD1 CRELD2 CREM CSNK1A1 CSNK1D CST3 CSTB CTBP1 CTBP2 CTCF CTF1 CTNNBL1 CTNND2 CTSA CTSD CTSK CTSW CUEDC2 CUL9 CUTA CXCL1 CXCL11 CXCL3 CXCL5 CXCR2 CXXC4 CYB561A3 CYB5B CYBA CYCS CYP11A1 CYTH3 D2HGDH DAB2IP DACH1 DAPP1 DAZAP1 DAZAP2 DBN1 DBNL DCAF11 DCAF15 DCK DCLRE1A DCTN2 DCTN3 DCXR DDIT3 DDRGK1 DDT DDTL DDX24 DDX39A DDX41 DDX49 DECR2 DEFA1 DEFA1B DEFA3 DEK DENND11 DEPDC5 DERL3 DESI1 DGAT1 DGKD DGKG DGKZ DHPS DHX38 DIP2A DIXDC1 DLG4 DLGAP1 DLK1 DMAC2L DMAP1 DMD DMPK DMXL1 DNAAF11 DNAH10 DNAH11 DNAH12 DNAH17 DNAJB11 DNAJB12 DNAJC7 DNAL4 DNM1L DNM3 DOCK11 DOCK5 DOLPP1 DPH1 DPM2 DPP7 DPP9 DPY19L1 DPY19L2 DPYD DPYSL3 DR1 DRAP1 DRG2 DSE DSTYK DTD1 DTNBP1 DUOXA1 DUS1L DUSP28 DUSP6 DXO DYNC1I2 DYNC2I2 DYNLT3 DYRK3 DYSF DYTN E2F3 EBP ECH1 ECM1 ECPAS EDF1 EEF1D EEF2K EFCAB8 EFCC1 EFEMP2 EFHC2 EFNA5 EFNB1 EGFL8 EGR1 EHBP1 EHBP1L1 EHMT2 EIF1AD EIF2B5 EIF4G1 EIF4H EIF5A EIF5AL1 ELAC2 ELAPOR2 ELF1 ELK3 ELL2 ELL3 ELOVL7 EMC10 EMC3 EME1 EMG1 EMILIN1 EML2 EML3 EML6 ENAH ENKUR ENSA ENTHD1 ENTPD4 ENTPD6 ENTREP2 EPAS1 EPB41L2 EPHA1 EPHX2 EPN1 EPS8L1 ERAL1 ERAP1 ERC2 ERCC1 ERFE ERGIC3 ERP29 ERV3-1 ERV3-1-ZNF117 ESRP2 ESYT1 ETFB ETFDH ETFRF1 ETV6 EVI5L EWSR1 EXOC3L4 EXOC7 EXT2 F13A1 F2R FAAP20 FADS2 FAH FAM107A FAM107B FAM131A FAM174C FAM177A1 FAM177B FAM184B FAM20A FAM227B FAM234A FAM241A FAM24B FAM3A FAM50A FAM53B FAM81B FAM89B FAN1 FANCL FASTK FBF1 FBXL17 FBXO32 FBXW9 FCGR2A FCHO1 FCHSD1 FDPS FDXR FFAR3 FGD5 FHIP2B FHOD1 FIBP FIS1 FKBP11 FKBP2 FKBP3 FKBP5 FKBPL FKRP FLAD1 FLI1 FLII FLNA FLNB FLOT1 FLYWCH1 FMC1-LUC7L2 FMNL2 FN3KRP FNDC4 FNTB FOLR1 FOLR3 FOXH1 FOXK2 FOXO3B FPGS FRAT2 FRMD7 FSIP1 FSTL4 FTO FUT8 FXYD6 FYB1 FYRD1 FZR1 G3BP2 G6PC3 GAB3 GABARAP GABBR1 GABPB1 GAD2 GADD45A GADD45GIP1 GAK GALE GALNT10 GALNT18 GALNT2 GALR1 GAMT GAPDH GAPVD1 GARRE1 GARS1 GAS2 GATA1 GATA2 GATC GATD3 GCC1 GCKR GDI1 GET4 GFUS GGA1 GGACT GGCT GGT1 GGTLC2 GHDC GHITM GINM1 GIPC1 GIPC3 GJA4 GLG1 GLRX3 GLYATL1 GLYATL2 GMCL1 GMDS GMIP GNA13 GNA15 GNAI1 GNAI2 GNB2 GNL1 GNL3L GNPDA2 GNS GOLGA7 GOLGB1 GOLT1B GON7 GP1BB GPA33 GPAA1 GPCPD1 GPD1L GPI GPIHBP1 GPR108 GPR137 GPR180 GPR55 GPR88 GPX1 GPX4 GRB14 GRHL1 GRIK5 GRINA GRK2 GRN GSDMD GSK3A GSK3B GSR GSTK1 GSTM1 GSTM2 GSTO1 GTF2E2 GTF2F1 GTF2IRD2B GTF3A GTF3C1 GUCD1 GUK1 GUSB GYG1 H1-5 H2AC11 H2AC13 H2AC14 H2AC15 H2AC16 H2AC25 H2AC4 H2AC6 H2AX H2BC10 H2BC11 H2BC13 H2BC15 H2BC18 H2BC21 H2BC3 H2BC4 H2BC6 H2BC7 H2BC8 H2BC9 H3-3A H3C10 H3C12 H4C9 HADHA HADHB HAT1 HBD HBE1 HBQ1 HCFC1 HCFC1R1 HCST HDAC10 HDAC3 HDAC6 HDAC7 HDAC9 HDGFL2 HDGFL3 HDLBP HELZ HEMGN HERC5 HERC6 HEXIM2 HFE HGD HGS HIBCH HIGD1A HINT1 HINT2 HINT3 HIPK1 HIPK2 HIPK3 HLA-A HLA-B HLA-DOA HLA-DQA1 HLA-DQB1 HLA-DRA HLA-DRB5 HMBS HMGA1 HMGB1 HMGN5 HNRNPA0 HNRNPAB HNRNPH3 HNRNPL HOOK2 HP HPN HPR HPS1 HPSE HS2ST1 HSBP1 HSD11B1L HSD17B3 HSF1 HSPA1A HTR2A HTRA2 HTT HUS1 HYI IBA57 IDS IDUA IER2 IFI27 IFI27L1 IFI27L2 IFI44 IFI6 IFITM1 IFITM2 IFITM3 IFT22 IFT27 IFT70A IFT88 IGF2 IGFBP4 IGFBP5 IGFLR1 IGLL5 IKBKE IL1R2 IL20RA IL6R IL7R ILK IMMP2L IMMT IMPA1 IMPDH1 ING1 INPP5K INS-IGF2 INSL3 INTS1 INTS15 IPCEF1 IPO11 IPO7 IRAG2 IRAK1 IRF2 IRF2BP1 IRF3 IRF8 ISG15 ISG20 ITGA2 ITGA2B ITGA5 ITGA6 ITGA7 ITGAM ITGAX ITGB3BP ITPK1 ITPKC ITPRID2 IVNS1ABP JAK3 JARID2 JKAMP JMJD6 JMJD8 JOSD2 JUND KARS1 KAT2B KAT5 KAT6A KAT8 KATNA1 KAZN KBTBD2 KCNA3 KCND3 KCNRG KCTD12 KDELR1 KDM5C KDM7A KDR KIAA0319L KIAA1143 KIFAP3 KIFC2 KITLG KLC4 KLF1 KLF16 KLF3 KLF9 KLHDC3 KLHL28 KLHL8 KLRB1 KMT2C KMT2E KPNA3 KPNA4 KPNB1 KRABD2 KREMEN1 KRT5 KRTAP29-1 KSR1 L3MBTL2 LAGE3 LAMB2 LAMP1 LAMTOR2 LAPTM4B LARP1B LASP1 LAT2 LBHD1 LDB2 LDB3 LDHB LDLRAD4 LEMD2 LENG1 LEPR LEPROT LGALS2 LGALS3BP LIG4 LILRA4 LIME1 LIMK2 LIMS1 LIMS4 LIN54 LIPC LIPH LMAN2 LMF2 LMO4 LOC101929937 LOC102723728 LOC102724023 LOC112267992 LOC112694756 LOC114841035 LOXHD1 LOXL3 LPAR2 LPAR4 LPAR5 LPCAT3 LPIN1 LPL LPP LRBA LRCH4 LRP10 LRP3 LRPAP1 LRRC23 LRRC32 LRRC57 LRRC59 LRRC8A LRRC8B LRRC8D LRRCC1 LRRFIP1 LRRFIP2 LSM12 LSM4 LSR LSS LTAP1 LTB4R LTBP4 LTBR LUC7L2 LURAP1L LY6E LY6G6D LYPLA1 LYPLA2 LYPLAL1 LYRM9 LYSMD3 LZTR1 LZTS2 M6PR MACF1 MACIR MAF MAGOHB MAML3 MAN1B1 MAN2B1 MANF MAOB MAP1LC3A MAP1LC3B MAP1LC3B2 MAP2 MAP2K2 MAP2K7 MAP3K12 MAP3K13 MAP3K7CL MAP7D1 MAPK10 MAPK12 MAPKAPK2 MAPRE3 MARCHF6 MARCHF8 MARS1 MARVELD1 MATCAP1 MAX MBD3 MBD5 MBNL1 MBOAT7 MBP MBTD1 MCFD2 MCPH1 MCRIP1 MCRS1 MCTP1 MCTP2 MCUR1 MDK MECOM MED12L MED13 MED13L MED15 MED16 MED25 MED27 MEIS1 MEST METRN METTL25B METTL26 METTL2B METTL8 MEX3B MFAP3L MFSD1 MFSD12 MGAT3 MGAT5B MGST1 MIB2 MICALL2 MIER1 MIIP MINAR1 MINDY4 MKKS MKLN1 MLEC MLF2 MLH3 MLLT1 MLST8 MMD MMP17 MMP25 MOB1B MOB3A MORC1 MORC2 MORC3 MOSPD3 MOV10 MPC1 MPDU1 MPG MPPE1 MPPED2 MROH6 MRPL1 MRPL12 MRPL14 MRPL19 MRPL27 MRPL28 MRPL37 MRPL45 MRPL9 MRPS18C MRPS23 MRPS7 MRTFA MS4A7 MSANTD1 MSANTD3 MSANTD3-TMEFF1 MSRA MSRB2 MTA2 MTFP1 MTHFD2L MTMR12 MTPN MTRF1L MTURN MTUS1 MVB12A MXD3 MXD4 MYCBP MYEOV MYL6B MYL9 MYLK MYO10 MYO15B MYO18A MYO19 MYO9B MZB1 MZT1 MZT2A MZT2B NAA10 NAA11 NAA50 NAA60 NAA80 NACC1 NADK2 NAE1 NAGLU NAGPA NANOS1 NAPA NAPB NARF NAXE NBDY NBEAL2 NBPF10 NBPF14 NBPF19 NBR1 NCDN NCKIPSD NCLN NCOA1 NCOA2 NCOA7 NCSTN NDEL1 NDRG1 NDRG3 NDUFA13 NDUFA5 NDUFA7 NDUFA8 NDUFAF6 NDUFB11 NDUFB7 NDUFS5 NDUFS8 NDUFV1 NECTIN2 NEDD1 NEDD4 NEIL1 NEK4 NEK6 NELFB NELFE NEMP2 NEURL3 NFATC2 NFKB2 NFKBIB NFKBIL1 NFYB NFYC NGRN NHERF2 NICN1 NICOL1 NID1 NIN NINJ1 NIPAL3 NIT1 NKX6-2 NLGN1 NLRX1 NME4 NOD1 NOMO1 NOMO2 NOMO3 NOP9 NPIPA1 NPIPA5 NPIPA7 NPIPB11 NPIPB12 NPIPB13 NPIPB3 NPIPB4 NPIPB5 NPTN NPW NR3C1 NRBP1 NRBP2 NRDE2 NRN1 NRSN2 NSRP1 NT5C3A NT5DC2 NTAQ1 NTNG2 NTRK1 NUCB1 NUDT1 NUDT14 NUDT16L1 NUDT18 NUDT19 NUDT2 NUDT21 NUDT22 NUDT4 NUDT4B NUP43 NXPE3 NXT2 OARD1 OAZ2 OBSL1 OGFR OGFRL1 OLFML2A OPA1 OPHN1 OPRM1 OPTN OR2L13 ORC5 OS9 OSBPL8 OSGIN1 OTUB1 OTUD5 OVCA2 OXTR P2RX1 P2RX4 P2RY1 P2RY10 P2RY12 P3H1 P4HB P4HTM PA2G4 PABIR2 PABIR3 PACS2 PACSIN1 PAF1 PAFAH1B2 PAIP2 PALM PAN3 PARD3B PARD6G PARP12 PARP14 PARP3 PARVB PAXX PBRM1 PBX1 PBX3 PCED1A PCED1B PCF11 PCGF5 PCMT1 PCMTD1 PCMTD2 PCNP PCSK1N PCSK7 PCYOX1 PCYT2 PDAP1 PDCD10 PDCD1LG2 PDE12 PDE5A PDE6D PDE6H PDIA3 PDIA6 PDK2 PDZD7 PEF1 PELO PEX10 PEX39 PEX6 PF4V1 PFDN2 PFKFB4 PFKL PFN1 PFN4 PGAP6 PGF PGM1 PGPEP1 PGS1 PHACTR3 PHB2 PHC1 PHEX PHF1 PHF20L1 PHKG1 PHKG2 PHPT1 PI4KA PIDD1 PIERCE1 PIGN PIGQ PIGT PIK3IP1 PIK3R1 PIM2 PIP4P1 PIP4P2 PISD PITHD1 PITPNM1 PKN1 PLA2G12A PLAAT4 PLBD2 PLD3 PLD4 PLEKHA2 PLEKHA4 PLEKHA5 PLEKHG2 PLEKHM1 PLEKHM2 PLIN2 PLOD1 PLOD3 PLPPR2 PLSCR3 PLTP PLXDC2 PLXNA2 PLXNB3 PMF1 PMF1-BGLAP PMVK PNKP PNMA1 PNPLA2 PNPLA6 PNPO POC1B POC1B-GALNT4 POFUT2 POGK POLD1 POLDIP3 POLE3 POLR2E POLR2G POLR2J POLR2L POLR3C POLR3G POLR3H POMT2 POR PPFIA3 PPIB PPM1K PPP1CA PPP1R14B PPP1R18 PPP2CA PPP2R1A PPP2R1B PPP2R2D PPP2R5B PPP2R5D PPP3CC PPP4C PPP6R1 PPP6R2 PPT1 PQBP1 PRADC1 PRAF2 PRDM11 PRDM4 PRDX4 PRELID1 PRELID3A PREPL PRICKLE3 PRICKLE4 PRIMPOL PRKAA1 PRKACA PRKAR1A PRKAR1B PRKCSH PRMT1 PRMT3 PROSER2 PRPF19 PRPS1 PRPSAP2 PRR16 PRR3 PRR5 PRRT2 PRSS50 PRSS53 PSAP PSD3 PSENEN PSMA5 PSMA7 PSMB1 PSMB10 PSMB2 PSMB3 PSMB4 PSMB5 PSMB6 PSMC3 PSMD11 PSMD13 PSMD4 PSMD7 PSME1 PTBP3 PTDSS2 PTMA PTOV1 PTP4A1 PTPA PTPN1 PTPN12 PTPN18 PTPN23 PUM2 PURA PXT1 PYGO2 QKI QSOX1 R3HDM1 RAB13 RAB1B RAB27B RAB30 RAB33A RAB34 RAB4A RAB4B RAB5IF RAB6A RAB6C RAB6D RABGAP1L RABL6 RAC2 RAD23A RAD23B RAD50 RAD52 RAD9A RALGDS RALY RAMP3 RANGAP1 RAPGEF5 RASGRP3 RASSF1 RAVER2 RBBP7 RBCK1 RBM15 RBM41 RBM42 RBMXL1 RCL1 REC8 RECQL4 REG1B RELB RENBP RER1 RERE RETN REXO2 RFC2 RFC5 RFX3 RFXANK RGCC RGL2 RGS18 RHAG RHBDL3 RHEB RHOC RHOJ RHOU RIC1 RIMKLA RING1 RIT1 RLN2 RMDN1 RMDN2 RMI1 RMND5A RNASEH2C RNF10 RNF103-CHMP3 RNF11 RNF126 RNF138 RNF144A RNF145 RNF167 RNF169 RNF185 RNF187 RNF208 RNF212B RNF213 RNF214 RNF216 RNF38 RNF6 RNFT1 RNH1 RNPEPL1 ROBO3 ROCK2 ROGDI ROM1 ROPN1L RP2 RPA1 RPAP3 RPL21 RPL4 RPS11 RPS15A RPS19BP1 RRAS RSAD1 RSAD2 RTCA RTN1 RUFY2 RUVBL2 RXRB RYBP S100A10 S100A12 S100A8 S100A9 SACK1D SACK1H SACM1L SAMD1 SAMD14 SAP25 SAR1A SARS1 SART1 SART3 SASH1 SASS6 SATB2 SAV1 SCAF1 SCAMP1 SCAMP2 SCAMP3 SCAMP4 SCAND1 SCAP SCIN SCO2 SCPEP1 SCRN3 SCYL1 SDCBP SDHC SEC11C SEC14L2 SEC31A SEC61A1 SEC61B SECISBP2L SEL1L SELE SELENOH SELENON SELP SEMA7A SENP3 SENP5 SENP7 SEPTIN10 SEPTIN11 SEPTIN7 SERPINH1 SERPINI1 SET SETD3 SETD6 SETD7 SF3B2 SF3B5 SFI1 SFMBT2 SFXN5 SGSM3 SH2D1A SH3BGRL SH3GL1 SH3GL3 SH3GLB2 SH3RF3 SHARPIN SHC1 SHISA4 SHISA5 SHISA8 SHOC2 SIAE SIGIRR SIL1 SIRAL1 SIRAL2 SIRT2 SIRT5 SKA2 SKIC2 SKIC3 SLAIN2 SLC16A3 SLC18A3 SLC19A1 SLC22A17 SLC25A1 SLC25A11 SLC25A17 SLC25A37 SLC25A5 SLC2A1 SLC2A11 SLC2A8 SLC35A4 SLC35G1 SLC39A1 SLC39A13 SLC39A7 SLC39A8 SLC39A9 SLC40A1 SLC48A1 SLC4A2 SLC4A8 SLC50A1 SLC52A2 SLC67A1 SLC68A1 SLC75A1 SLC9A6 SLC9A8 SLCO5A1 SLFN14 SLMAP SLPI SLU7 SLX1A SLX1B SMAD1 SMAD2 SMARCB1 SMARCE1 SMG5 SMIM1 SMIM10 SMIM20 SMIM24 SMPD1 SMS SMTN SMU1 SMYD3 SNAP23 SNRPD2 SNTB1 SNX1 SNX16 SNX17 SNX18 SNX22 SNX27 SNX32 SOCS5 SORBS2 SORBS3 SORT1 SP100 SPAG7 SPATA20 SPATA21 SPATA33 SPATS2L SPC25 SPDYE10 SPECC1L SPG7 SPIB SPIN4 SPINK4 SPMIP11 SPSB3 SQLE SREBF1 SREBF2 SRM SRP9 SRPX2 SRRD SRSF8 SRSF9 SS18 SSBP2 SSBP4 SSH1 SSNA1 SSR1 SSUH2 SSX2IP ST3GAL6 ST8SIA6 STAB1 STAG1 STAG3 STAMBP STARD7 STARD8 STAT3 STAU2 STEAP1B STK11 STK17A STK26 STK38L STN1 STOM STOML2 STON1-GTF2A1L STRBP STUB1 STX10 STX11 STX7 STXBP3 SUGP2 SUMF2 SURF4 SVIL SVIP SYNPO SYT11 SYT5 SZRD1 SZT2 TAB2 TADA3 TAF6 TAF7L TAGLN TALDO1 TANGO2 TAPBP TAPT1 TASOR2 TATDN2 TATDN3 TBC1D10B TBC1D13 TBC1D14 TBC1D15 TBC1D22B TBC1D7 TBC1D9 TBC1D9B TBCD TBCEL TBCEL-TECTA TBX3 TC2N TCF25 TCIRG1 TCTA TECR TECTA TEN1 TERF2IP TESK1 TEX50 TFIP11 TFPI2 TGDS TGFB2 TGFBI TGIF2 TGIF2-RAB5IF THBS3 THEMIS2 THOC5 THRB TIMM17B TIMMDC1 TIMP1 TKFC TLR5 TM2D2 TM2D3 TM6SF1 TM7SF2 TMBIM4 TMED1 TMED10 TMED4 TMEFF1 TMEM106C TMEM108 TMEM120A TMEM134 TMEM147 TMEM14B TMEM150C TMEM163 TMEM167A TMEM205 TMEM208 TMEM214 TMEM250 TMEM50B TMEM59 TMEM63B TMEM65 TMEM70 TMEM86B TMEM9B TMOD3 TMUB1 TMUB2 TNFRSF14 TNFRSF21 TNFSF4 TNIP1 TNIP2 TNPO1 TNPO2 TNS1 TNS3 TOM1L2 TOMM20 TOMM34 TOMM5 TONSL TOR4A TP53I3 TP53TG3 TP53TG3D TP63 TPCN1 TPGS1 TPI1 TPM2 TPPP3 TPRN TPST2 TRAK2 TRAM1 TRAM1L1 TRAPPC14 TRAPPC3L TRAPPC6A TRAPPC6B TREH TRIB1 TRIM28 TRIM5 TRIM9 TRIO TRIOBP TRMT112 TRPA1 TRPC4AP TRPM4 TRPT1 TSC22D1 TSEN34 TSPAN15 TSPAN17 TSPAN18 TSPAN31 TSPAN4 TSPO TSR3 TSSC4 TSSK4 TSTD1 TTC3 TTC33 TTLL3 TTPAL TTYH3 TUBB1 TUBB3 TUBGCP2 TVP23B TWSG1 TXLNA TXN2 TXNDC12 TXNL4B TXNRD1 TXNRD3 TYMP TYROBP UBA1 UBA3 UBAC1 UBASH3A UBE2E3 UBE2G1 UBE2K UBE2M UBL3 UBQLN4 UBXN1 UBXN6 UCHL5 UFC1 UGGT1 UGT2B11 UGT2B28 UNC13B UNC45A UNK UPB1 UQCC3 UQCC4 UQCRC1 URM1 UROS USE1 USF2 USF3 USP1 USP12 USP18 USP33 USP35 USP47 USP6NL USPL1 UTRN VASN VASP VCL VDAC2 VDR VEGFB VEZT VIP VKORC1 VMP1 VNN2 VPS35L VPS4A VPS53 VPS72 VPS9D1 VRK2 VWA8 WASF1 WASHC3 WBP2NL WDFY1 WDFY4 WDR11 WDR44 WDR46 WDR83 WDR83OS WDR86 WEE1 WFDC1 WIPF1 WLS WNT9A WWOX WWP1 XAB2 XPO6 XRCC6 XYLT2 YAF2 YAP1 YIPF2 YIPF4 YKT6 YME1L1 YPEL2 YPEL5 YTHDF3 ZACN ZBED4 ZBTB18 ZBTB22 ZC3H12B ZC3H14 ZC3H6 ZC3H7B ZC3HAV1 ZCCHC24 ZDHHC12 ZDHHC24 ZDHHC5 ZEB1 ZEB2 ZER1 ZFAND1 ZFAND6 ZFP91 ZFR ZFYVE21 ZGPAT ZMIZ1 ZMIZ2 ZMYM6 ZMYND11 ZNF117 ZNF135 ZNF146 ZNF160 ZNF211 ZNF219 ZNF224 ZNF229 ZNF24 ZNF25 ZNF273 ZNF326 ZNF334 ZNF33A ZNF347 ZNF354C ZNF358 ZNF366 ZNF367 ZNF383 ZNF385B ZNF385D ZNF397 ZNF41 ZNF410 ZNF429 ZNF444 ZNF461 ZNF496 ZNF511 ZNF529 ZNF592 ZNF611 ZNF614 ZNF616 ZNF626 ZNF664 ZNF664-RFLNA ZNF665 ZNF692 ZNF703 ZNF711 ZNF714 ZNF726 ZNF776 ZNF787 ZNF92 ZNHIT1 ZNRF2 ZSCAN22 ZSCAN5A ZYX

Column: Table_1.xlsx-S3-ENSG-ids; Table_1.xlsx-S3-Gene
Caption: 2256 differentially expressed genes were found in non-ICU and ICU patients, respectively (details in **Supplementary Tables 1–3**)  Click here for additional data file
Genes (90): A2M ABAT ACTB ACTN1 ADORA2A AK3 ALDOA ANO6 ANXA5 APP BLOC1S6 CAPZA1 CD36 CD63 CDC37L1 CHID1 CLEC3B CLIC1 CTSW DGKA DGKD DGKE DGKG DGKZ DOCK11 DOCK9 DTNBP1 ECM1 F13A1 F2R FIBP FLNA GATA1 GATA2 GNA12 GNA13 GNA15 GNAI1 GNAI2 GP1BB GP5 GTPBP2 H3-3A H3C10 H3C12 HBD HBE1 HPSE HSPB1 IGF2 ILK IRF2 ITGA2 ITGA2B ITPK1 LAMP2 LGALS3BP MANF MPL MYL12A MYL9 P2RX1 P2RX4 P2RY1 P2RY12 PDGFA PF4V1 PHF21A PIK3CG PIK3R1 PPBP PRKACA PRKAR1A PRKAR1B PRKAR2B PSAP QSOX1 RAB27B SELP SH2B3 STXBP2 STXBP3 TBXA2R TFPI2 TGFB2 TIMP1 TOR4A VCL VEGFB VKORC1

Column: Table_1.xlsx-S6-name; Table_1.xlsx-S6-shared_name; Table_1.xlsx-S8-name
Caption: 2256 differentially expressed genes were found in non-ICU and ICU patients, respectively (details in **Supplementary Tables 1–3**)  Click here for additional data file
Genes (937): A2M ABL1 ABL2 ACKR3 ACTA2 ACTB ACTN1 ACTN3 ACTN4 ACVR1 ACVR1B ACVR2A ACVR2B ACVRL1 ADAM17 ADAM9 ADAMTS1 ADAR ADRB2 AGER AHCYL1 AHR AIMP2 AKAP8 AKT1 AKT2 AKT3 ALDH1A2 ALDOA AMFR AMHR2 AMOTL1 ANAPC1 AP2A2 AP2M1 APC APEX1 APP AR ARF1 ARF6 ARFGEF1 ARFGEF2 ARHGDIA ARHGEF1 ARHGEF2 ARHGEF5 ARID3A ARL2 ARNT ARRB2 ASAP2 ATF1 ATF2 ATF3 ATF4 ATG4C ATM ATP1B1 ATP2A2 AURKA AURKB AVP AXIN1 B2M BAD BAG4 BAG5 BAMBI BCAR1 BCL2L1 BCL3 BCL6 BDNF BGLAP BICD2 BIRC2 BIRC5 BLK BMAL1 BMP2 BMP4 BMPR1A BMPR2 BRAF BRD4 BSG BTG2 BTK BTRC CACNA1A CALD1 CAMK1 CAMK2A CAMK2B CAMK2D CAMK2G CAMK4 CAMKK1 CAMKK2 CAPN1 CAPN2 CASP3 CASP6 CASP7 CASP9 CAV2 CBFA2T3 CBL CC2D1A CCL2 CCND1 CCNE1 CCNE2 CCR10 CCR2 CCR4 CCRL2 CD247 CD28 CD36 CD3D CD3E CD3G CD4 CD44 CD5 CD58 CD93 CDAN1 CDC42 CDH1 CDK1 CDK11A CDK16 CDK2 CDK3 CDK4 CDK5 CDK5R1 CDK5RAP2 CDK6 CDK9 CDKN1A CDKN1B CDKN1C CEBPA CEBPB CEBPD CFLAR CHEK1 CHEK2 CHRNE CHUK CIITA CIP2A CISH CKS1B CLK1 CLOCK CLTC COL1A1 COL6A1 COPS5 CPSF2 CREB1 CREB3 CREB3L1 CREB3L2 CREB3L4 CREB5 CREBBP CREM CRK CRKL CRTC3 CRY1 CSF1R CSF2 CSF2RA CSF2RB CSK CSNK1A1L CSNK1E CSNK2A1 CSNK2A2 CSNK2B CTBP1 CTBP2 CTCF CTDP1 CTNNA1 CTNNB1 CTNNBIP1 CTNND1 CTNND2 CTSB CTSD CTTN CUL1 CXCL1 CXCL10 CXCL12 CXCL3 CXCL5 CXCR1 CXCR2 CXCR4 CYBB CYP11A1 CYTH1 CYTH2 CYTH3 CYTH4 DAB2IP DACH1 DAPK1 DAPK3 DAXX DBI DDIT3 DDT DDX21 DIAPH1 DKK1 DLL1 DLL4 DOK1 DPP4 DRC8 DVL1 DVL2 DVL3 E2F1 E2F2 E2F3 ECSIT EDN1 EGF EGFR EGLN1 EGLN3 EGR1 EIF2AK2 EIF4E EIF4H ELF1 ELK1 ELK4 ELOC ENG EP300 EPAS1 EPOR ERBB2 ERBB3 ERC1 ERCC1 ESR1 ESRP2 ETF1 ETS1 ETS2 ETV1 ETV5 ETV6 EZR F2RL1 FADS2 FANCA FAS FASLG FBN1 FBXW7 FCER1A FDPS FES FGF13 FGF2 FGFR3 FGFR4 FGR FHL2 FKBP15 FKBP5 FLI1 FLNA FLT1 FLT3 FN1 FOS FOXO1 FOXO3 FOXO4 FOXP1 FRAT1 FYN G3BP1 GAB2 GADD45A GADD45G GALR1 GAPDH GATA1 GATA2 GATA3 GATA4 GBF1 GDF1 GDF15 GFER GFRA1 GGCX GH1 GHR GLB1 GLCE GLI1 GLI3 GNA11 GNA12 GNA14 GNA15 GNAI1 GNAI3 GNAO1 GNAQ GNAZ GNB1 GNG2 GNG5 GNGT1 GP1BB GP5 GPA33 GRB10 GRB2 GRIN2A GRIN2D GRIPAP1 GRK5 GSK3A GSK3B GSTA1 GSTM1 GTF2F2 GTF2H1 HCFC1 HCK HDAC1 HDAC2 HDAC3 HDAC4 HDAC5 HDAC7 HDAC8 HEMGN HERC5 HES1 HEXIM1 HEY2 HGF HIC1 HIF1A HIPK2 HLA-A HLA-DRA HLA-DRB1 HMGA1 HMGB1 HMGN1 HMOX1 HNF4A HNRNPK HNRNPL HOOK1 HOXA9 HOXB7 HPR HPSE HRAS HSBP1 HSF1 HSP90AA1 HSPA4 HSPB1 HSPB6 HTR2A HTT ICAM4 ID2 IDE IFI35 IFI6 IFIT1 IFITM1 IFITM3 IFNG IFNGR1 IGF1R IGF2 IKBKB IKBKE IKBKG IKZF3 IL11RA IL12RB1 IL12RB2 IL15RA IL1B IL20RA IL2RA IL2RB IL2RG IL3RA IL4R IL6 IL6R IL7R ILK IMPDH2 INHBA INHBE INSR IRAK1 IRF1 IRF3 IRF5 IRF7 IRF8 IRF9 IRS1 ISG15 ISG20 ITCH ITGA1 ITGA10 ITGA11 ITGA2 ITGA2B ITGA3 ITGA4 ITGA5 ITGA6 ITGA7 ITGA8 ITGA9 ITGAM ITGAV ITGB1 ITGB2 ITGB3 ITGB4 ITGB5 ITGB7 ITGB8 JAG1 JAK1 JAK2 JAK3 JAKMIP1 JUN KAT2B KCNA3 KCND1 KDR KEAP1 KIT KITLG KLF1 KLF4 KLF5 KPNB1 KRAS KRT5 KSR1 LAP3 LCK LEFTY1 LEP LEPR LFNG LPAR3 LRP1 LRRFIP1 LYL1 LYN MAML1 MAML2 MAP1LC3A MAP1LC3B MAP2K1 MAP2K2 MAP2K3 MAP2K4 MAP2K6 MAP2K7 MAP3K1 MAP3K11 MAP3K14 MAP3K7 MAP4K2 MAP4K4 MAPK1 MAPK10 MAPK11 MAPK12 MAPK13 MAPK14 MAPK15 MAPK3 MAPK7 MAPK8 MAPK9 MAPKAPK5 MARK1 MARK2 MARK3 MAVS MAX MDFI MDM2 MDM4 MECOM MED16 MEIS1 MET MFNG MGST1 MIB1 MKLN1 MMP1 MMP14 MMP9 MNT MOS MPL MPO MSN MTA1 MTOR MX1 MYB MYBL2 MYC MYCBP2 MYCN MYLK MYOM2 NAA35 NCBP1 NCBP3 NCF1 NCOA2 NCOA3 NCOA4 NCOR1 NCOR2 NDRG1 NDUFB9 NEDD4L NEK6 NEK9 NES NF2 NFATC1 NFATC2 NFATC3 NFE2L2 NFKB1 NFKBIE NHERF1 NIN NKX3-1 NLK NLRX1 NMI NOLC1 NOS2 NOTCH1 NOTCH2 NOTCH3 NOTCH4 NPM1 NPPA NPTN NQO1 NR1D1 NR1I2 NR2C2 NR3C1 NR3C2 NR4A2 NR4A3 NR5A1 NRAS NRG1 NRIP1 NSD2 NTRK1 NTRK3 NUMB NUP210 NUP214 NUP62 NUP88 NUP98 OPRM1 OPTN OS9 PABPC1 PARP1 PAX5 PCBP2 PCK2 PCSK6 PDE4DIP PDGFA PDGFRA PDPK1 PELP1 PER1 PFKL PFN1 PGR PHGDH PIAS2 PIAS3 PIAS4 PIK3CA PIK3CB PIK3CD PIK3CG PIK3R1 PIK3R2 PIK3R3 PIK3R5 PIM1 PIM2 PIM3 PIN1 PITRM1 PKM PKN1 PLAT PLCB2 PLCB3 PLCB4 PLCG1 PLD1 PLD2 PLG PLIN2 PLK1 PLXNA2 PLXNA3 PLXNB2 PLXNB3 PMF1 PML POFUT1 POLD1 POLD3 POLE3 POMT2 POU2F1 POU4F1 POU5F1 PPARA PPARD PPARG PPID PPIF PPP1R13B PPP1R13L PPP2CA PPP2CB PPP2R1A PPP2R5C PPP2R5D PPP5C PRDM1 PRDM2 PREX1 PRKAA1 PRKAA2 PRKAB1 PRKACA PRKACB PRKAR1A PRKAR1B PRKAR2A PRKAR2B PRKCA PRKCB PRKCD PRKCE PRKCI PRKCQ PRKD1 PRKDC PRKN PROC PRSS50 PSMA8 PSMD8 PTEN PTGDR2 PTGES2 PTGS2 PTK2 PTK2B PTK6 PTP4A1 PTPA PTPN1 PTPN11 PTPN12 PTPN6 PTPN7 PTPRC PTPRD PTPRR PURA PVR PXN RAB2A RAB8A RAC1 RAC2 RAC3 RACK1 RAE1 RAF1 RALA RALBP1 RAN RAP1A RAP1B RAP1GDS1 RARA RARG RARRES1 RASGEF1B RASGRF1 RASGRP2 RASSF1 RB1 RBPJ RBPJL RBX1 RCAN1 RCHY1 RDX REEP5 RELA RET RFC2 RHOA RHOC RIPK1 RIPK3 RNF40 RNF41 ROCK1 ROCK2 RPL26 RPS15A RPS6KA2 RPS6KA3 RPS6KA4 RPS6KA5 RPS6KB1 RPS6KB2 RUNX1 RUNX1T1 RUNX3 RXRA S100A10 S1PR5 SDC1 SDC2 SDC4 SELL SET SFN SGK1 SHC1 SHC2 SHC3 SIK1 SIK2 SIRT1 SIVA1 SKIL SKP1 SLC20A1 SLC25A3 SLC2A1 SLC30A9 SLC40A1 SLC4A2 SMAD1 SMAD2 SMAD3 SMAD4 SMAD5 SMAD6 SMAD7 SMAD9 SMARCB1 SMARCC1 SMARCC2 SMARCE1 SMC3 SMO SMPD1 SMS SNAI1 SNCA SNIP1 SNRNP27 SNRPE SNX27 SORT1 SOS1 SP1 SP100 SP3 SPI1 SPIB SQSTM1 SRC SRF SRM SSRP1 STAT1 STAT2 STAT3 STAT4 STAT5A STAT6 STK11 STK24 STMN1 STOML2 STUB1 SUCLA2 SUFU SUMO1 SUMO2 SYK TAB3 TAF10 TAF7 TAL1 TBK1 TBKBP1 TBP TBX21 TBXA2R TCF7L2 TDG TFAP2A TFAP4 TFDP1 TFDP2 TFE3 TFPI2 TFR2 TGFB1 TGFB1I1 TGFB2 TGFB3 TGFBR1 TGFBR2 TGM1 TIMP1 TLE1 TLE4 TLN1 TNF TNFRSF1A TNFRSF4 TNIK TOP3A TP53 TP53I3 TP63 TP73 TPI1 TRAF6 TRIM28 TRIO TUBB TWIST1 TXN UBE2D1 UBE2I UCHL5 UGDH UNC5B USF1 USP7 UTRN VAMP2 VASP VAV1 VDR VEGFA VHL VWF WAS WEE1 WNT1 WT1 WWOX WWP1 XBP1 XPO1 YAP1 YES1 YWHAE YWHAH YWHAZ YY1 ZAP70 ZBTB16 ZBTB17 ZC3H12A ZC3HAV1 ZNF224 ZNF367 ZNF763 ZNHIT2 ZRANB2 ZYX

Column: Table_1.xlsx-S7-name; Table_1.xlsx-S7-shared_name; Table_1.xlsx-S9-name
Caption: 2256 differentially expressed genes were found in non-ICU and ICU patients, respectively (details in **Supplementary Tables 1–3**)  Click here for additional data file
Genes (1136): A2M ABCA1 ABCC1 ABL1 ACACA ACE ACSL1 ACTB ACTN1 ACTN3 ACTN4 ACVR1 ACVR1B ACVR2A ACVR2B ADAM17 ADAM9 ADAMTS1 ADM ADRB2 AGER AHR AKAP13 AKAP8 AKAP8L AKT1 AKT2 AKT3 ALDH1A2 ALDH9A1 ALDOA ALK ALPL AMFR AMHR2 ANAPC1 ANAPC2 ANGPT1 AP2A2 AP2M1 APC APEX1 APP AR ARF1 ARF6 ARFGEF1 ARFGEF2 ARHGDIA ARHGDIB ARHGEF1 ARHGEF2 ARHGEF5 ARID3A ARID4A ARNT ARRB2 ASAP2 ATF1 ATF2 ATF3 ATF4 ATF5 ATF6B ATM ATP1A3 ATR AURKA AURKB AURKC AVP AXIN1 AZI2 B2M BAD BAG4 BAG5 BCAR1 BCL10 BCL2L1 BCL3 BCL6 BDNF BECN1 BGLAP BIRC2 BIRC5 BIRC6 BLK BMI1 BMP2 BMP4 BMP6 BMPR1A BMPR2 BRAF BRCA1 BRD4 BRIP1 BSG BTK BTRC BUB1B C3AR1 C5AR1 CACNA1A CAMK1 CAMK2A CAMK2B CAMK2D CAMK2G CAMK4 CAMKK1 CAMKK2 CAPN1 CAPN2 CARD16 CASP10 CASP3 CASP6 CASP7 CASP8AP2 CASP9 CASZ1 CAT CAV1 CBFA2T3 CBL CCL2 CCNA1 CCNA2 CCND1 CCND2 CCND3 CCNE1 CCNE2 CCR1 CCR10 CCR4 CD151 CD247 CD274 CD28 CD2AP CD3D CD3E CD3G CD4 CD40 CD44 CD53 CD72 CD82 CD8A CDAN1 CDC20 CDC25B CDC34 CDC42 CDH1 CDK1 CDK11A CDK16 CDK2 CDK3 CDK4 CDK5 CDK5R1 CDK5RAP2 CDK6 CDK9 CDKN1A CDKN1B CDKN1C CDKN2A CDKN2B CEBPA CEBPB CERK CETP CHEK1 CHEK2 CHFR CHRNE CHUK CIITA CKS1B CLEC10A CLK1 CLK2 CLK3 CLTC COL1A1 COL6A1 COL6A3 COMT COPS5 COPS6 CREB1 CREB3 CREB3L1 CREB3L2 CREB3L4 CREBBP CREM CRK CRKL CRTC3 CSF1R CSF2 CSF2RA CSF2RB CSK CSNK1A1 CSNK1A1L CSNK1E CSNK1G1 CSNK1G2 CSNK2A1 CSNK2A2 CSNK2B CTBP1 CTBP2 CTCF CTDP1 CTNNA1 CTNNB1 CTNNBL1 CTNND1 CTNND2 CTSD CTTN CUL1 CXCL1 CXCL10 CXCL12 CXCL3 CXCL5 CXCL8 CXCR1 CXCR3 CXCR4 CYCS CYP11A1 CYTH1 CYTH2 CYTH3 CYTH4 DAB2IP DACH1 DAPK1 DAPK3 DAXX DDIT3 DDT DDX17 DDX21 DEK DHX9 DIAPH1 DKK1 DLL1 DLL4 DNMT3A DOK1 DPP4 DRD3 DUSP1 DUSP6 DVL1 DVL2 DVL3 E2F1 E2F2 E2F3 E2F4 E2F6 E2F7 EBP ECM1 ECSIT EDN1 EGF EGFR EGLN1 EGLN3 EGR1 EGR3 EIF2AK2 EIF4E EIF4H ELF1 ELK1 ELOC EOMES EP300 EPAS1 EPOR ERBB2 ERBB3 ERC1 ERCC1 ERN1 ESR1 ETS1 ETS2 ETV1 ETV5 ETV6 EXOC2 EZR F2R F2RL1 FADD FADS2 FAF1 FAS FASLG FBN1 FBXW7 FCER1A FCER1G FDPS FER FGF1 FGF11 FGF12 FGF13 FGF16 FGF17 FGF18 FGF2 FGF23 FGF7 FGF8 FGFR3 FGFR4 FGR FHL2 FKBP15 FKBP5 FLI1 FLNA FLT1 FLT3 FN1 FOS FOXM1 FOXN2 FOXO1 FOXO3 FOXO4 FOXP3 FRAT1 FRK FUS FXYD6 FYCO1 FYN FZD1 FZD2 FZD6 G3BP1 G3BP2 GAB2 GADD45A GALR1 GAPDH GATA1 GATA2 GATA3 GATA4 GBF1 GDF1 GDF15 GFER GFRA1 GGCX GH1 GHITM GLI1 GLI3 GLIS2 GMFB GNA11 GNA12 GNA14 GNA15 GNAI1 GNAI3 GNAO1 GNAQ GNAZ GNB1 GNB2 GNB5 GNG2 GNG5 GNGT1 GP1BB GPA33 GRB10 GRB2 GRIN2A GRIN2D GRIPAP1 GRK5 GSK3A GSK3B GSTK1 GSTM1 GTF2F2 GTF2H1 GTF2H2 HAT1 HCFC1 HCK HDAC1 HDAC2 HDAC3 HDAC4 HDAC5 HDAC7 HDAC8 HDAC9 HEMGN HERC5 HES1 HEXIM1 HGF HGS HIC1 HIF1A HIPK2 HLA-A HLA-DRA HLA-DRB1 HMGA1 HMGB1 HMGN1 HMOX1 HNF1A HNF4A HNRNPK HNRNPL HOOK1 HOXA10 HOXA9 HOXB7 HP HPR HPSE HRAS HSBP1 HSF1 HSP90AA1 HSPA1A HSPB1 HSPB6 HTT IDE IFI6 IFITM1 IFITM3 IFNAR1 IFNAR2 IFNB1 IFNG IGF1R IGF2 IGFBP5 IKBKB IKBKE IKBKG IKZF3 IL10 IL10RA IL11 IL11RA IL12A IL12RB1 IL12RB2 IL15 IL18 IL18R1 IL1B IL1R1 IL20RB IL23A IL2RA IL2RB IL2RG IL3RA IL4R IL6 IL6R IL6ST IL7R ILK IMPDH2 INHBA INHBE INPP5J INSR IRAK1 IRF1 IRF2 IRF3 IRF5 IRF7 IRF8 IRF9 IRS1 ISG15 ISG20 ITCH ITGA1 ITGA10 ITGA11 ITGA2 ITGA2B ITGA3 ITGA4 ITGA5 ITGA6 ITGA7 ITGA8 ITGA9 ITGAM ITGAV ITGAX ITGB1 ITGB2 ITGB3 ITGB4 ITGB5 ITGB7 ITGB8 JAG1 JAK1 JAK2 JAK3 JAKMIP1 JDP2 JUN JUNB JUND JUP KAT2B KAT5 KAT7 KCNA3 KCND1 KDR KIT KITLG KLF1 KLF10 KLF3 KLF4 KLF5 KLRC2 KLRD1 KLRG1 KLRK1 KPNA2 KPNB1 KRAS KREMEN1 KRT5 LAMP1 LCK LDHB LEF1 LEP LEPR LFNG LGR4 LOX LPAR2 LPAR3 LPAR4 LPL LRP1 LRP6 LRRFIP1 LYN MALT1 MAML1 MAML2 MAP1LC3A MAP1LC3B MAP2K1 MAP2K2 MAP2K3 MAP2K4 MAP2K6 MAP2K7 MAP3K1 MAP3K14 MAP3K2 MAP3K3 MAP3K7 MAP4K2 MAP4K4 MAPK1 MAPK10 MAPK11 MAPK12 MAPK13 MAPK14 MAPK15 MAPK3 MAPK7 MAPK8 MAPK9 MAPKAPK5 MARK1 MARK2 MARK3 MAVS MCPH1 MDFI MDM2 MDM4 MECOM MED16 MEF2A MEF2C MEF2D MEIS1 MERTK MET MFNG MGST1 MIB1 MKLN1 MMP1 MMP14 MMP9 MOS MPL MPO MS4A2 MST1 MTA1 MTDH MTOR MYB MYC MYCBP MYCBP2 MYCN MYLK MYOM2 NBR1 NCF1 NCOA1 NCOA2 NCOA3 NCOA4 NCOR1 NCOR2 NCSTN NDRG1 NDUFB9 NEDD4L NEK6 NEK7 NEK9 NELFB NEUROD1 NF2 NFATC1 NFATC2 NFATC3 NFATC4 NFE2L2 NFKB1 NFKB2 NFKBIA NFKBIB NFKBIE NGFR NHERF1 NIN NKX3-1 NLK NLRP3 NLRX1 NMI NOLC1 NOS2 NOTCH1 NOTCH2 NOTCH3 NOTCH4 NPM1 NQO1 NR1D1 NR1D2 NR1H2 NR1H3 NR1I2 NR2C2 NR3C1 NR4A1 NR4A2 NR4A3 NR5A1 NRAS NRG1 NRIP1 NSD2 NT5E NTRK1 NTRK2 NTRK3 NUMB NUP210 NUP214 NUP62 NUP88 NUP98 OLR1 OPRD1 OPRL1 OPRM1 OPTN OS9 PABPC1 PAK1 PAK2 PARP1 PCBP2 PCSK6 PCYT2 PDCD4 PDE4DIP PDGFA PDGFB PDGFD PDGFRA PDGFRB PDPK1 PELP1 PFKL PFN1 PGF PGR PHB2 PHGDH PIAS1 PIAS2 PIAS3 PIAS4 PIK3AP1 PIK3CA PIK3CB PIK3CD PIK3CG PIK3R1 PIK3R2 PIK3R3 PIK3R5 PIKFYVE PIM1 PIM2 PIM3 PIN1 PIP5K1A PITRM1 PITX2 PKM PKN1 PKN2 PLAT PLCB1 PLCB2 PLCB3 PLCB4 PLCG1 PLD1 PLD2 PLEKHO1 PLG PLIN2 PLK1 PLXNA2 PLXNB2 PMF1 PML POFUT1 POLD1 POLD3 POLE3 POLR2A POU2F1 POU2F2 POU5F1 PPA1 PPARA PPARD PPARG PPARGC1A PPP1CA PPP1R13L PPP1R1B PPP2CA PPP2CB PPP2R1A PPP2R5C PPP2R5D PPP3CA PPP3CB PPP3CC PPP4C PPP5C PRDM1 PRDX3 PREX1 PRKAA1 PRKAA2 PRKAB1 PRKACA PRKACB PRKACG PRKAR1A PRKAR1B PRKAR2A PRKAR2B PRKCA PRKCB PRKCD PRKCE PRKCI PRKCQ PRKCZ PRKD1 PRKDC PRKN PRNP PROC PRSS50 PSIP1 PSMA8 PSMB6 PSMD8 PTCH1 PTEN PTGDR PTGDR2 PTGES2 PTGS2 PTH1R PTK2 PTK2B PTK6 PTMA PTP4A1 PTPA PTPN1 PTPN11 PTPN12 PTPN2 PTPN6 PTPN7 PTPRC PTPRD PTPRR PURA PVR PXN PYCARD RAB2A RAB8A RAC1 RAC2 RAC3 RACGAP1 RACK1 RAE1 RAF1 RALA RALBP1 RAN RAP1A RAP1B RAP1GDS1 RARA RARG RASA1 RASGRF1 RASGRP2 RASSF1 RB1 RBL2 RBPJ RBPJL RBX1 RCAN1 RCHY1 RDX REEP5 REL RELA RET RETN RFC2 RFX3 RHOA RHOB RHOC RIGI RIPK1 RIPK2 RIPK3 RNF41 ROCK1 ROCK2 RPS15A RPS6KA1 RPS6KA2 RPS6KA3 RPS6KA4 RPS6KA5 RPS6KB1 RPS6KB2 RRM2 RUNX1 RUNX1T1 RUNX2 RUNX3 RUVBL2 RXRA RXRB RYK S100A10 S100A9 S1PR1 S1PR5 SALL4 SCAP SCARF1 SDC1 SDC2 SDC4 SELE SELL SELP SENP1 SET SFN SGK1 SHC1 SHC2 SHC3 SIAH1 SIGIRR SIK1 SIK2 SIRT1 SIRT2 SKAP1 SKIL SKP1 SLC19A1 SLC25A5 SLC2A1 SLC30A9 SLC4A2 SMAD1 SMAD2 SMAD3 SMAD4 SMAD5 SMAD6 SMAD7 SMAD9 SMARCB1 SMARCC1 SMARCC2 SMARCE1 SMC3 SMO SMPD1 SMS SNAI1 SNCA SNIP1 SNRPE SNX27 SOCS3 SORT1 SOS1 SP1 SP100 SP3 SP4 SPI1 SQLE SQSTM1 SRA1 SRC SREBF1 SRF SRM SRMS SRPK2 SRXN1 SSRP1 STAT1 STAT2 STAT3 STAT4 STAT5A STAT6 STK11 STK24 STK4 STMN1 STOML2 STUB1 SUCLA2 SUFU SUMO1 SUMO2 SYK TAB3 TAF10 TAGLN TAL1 TBK1 TBKBP1 TBP TBXA2R TCF4 TCF7 TCF7L1 TCF7L2 TDG TDP2 TEK TFAP2A TFDP1 TFDP2 TFE3 TFPI2 TGFB1 TGFB1I1 TGFB2 TGFB3 TGFBR2 TGM1 TGM2 THPO TICAM1 TICAM2 TIMP1 TLE1 TLN1 TLR4 TMSB4X TNF TNFRSF1A TNFRSF1B TNIK TNIP1 TOPBP1 TP53 TP53BP2 TP53I3 TP63 TP73 TPI1 TRADD TRAF1 TRAF2 TRAF3 TRAF6 TRIB3 TRIM28 TRIM59 TRIO TSC22D3 TUBB TWIST1 TXN TYK2 TYRO3 TYROBP UBB UBE2D1 UCHL5 UHMK1 UNC5B USP13 UTRN VASP VAV1 VAV3 VCAM1 VDR VEGFA VHL VIP VWF WAS WEE1 WNT1 WT1 WWOX WWP1 XPO1 YAP1 YBX1 YES1 YWHAB YWHAE YWHAG YWHAH YWHAQ YWHAZ YY1 ZAP70 ZBTB16 ZBTB17 ZBTB7A ZC3H12A ZC3HAV1 ZEB1 ZNF224 ZNF274 ZNF367 ZRANB2 ZYX
